Paper: PMC7071781
Gene lists read by software from the paper's tables and supplementary files (Rummagene). Names were converted to human gene symbols, whatever the organism studied; row order is not kept.

Column: 13578_2020_395_MOESM1_ESM.docx-1-Table_S2_Primers_used_in_RT-PCR
Caption: B6.**1**  Additional file 1: Supporting Tables. List of antibodies and primers
Genes (12): KRT7, TDO2, KRT19, SOX9, GAPDH, ALB, AFP, EPCAM, NANOG, G6PC1, DLK1, MYC
